Paper: PMC7908046
Source: Rummagene, which extracts columns of genes from supplementary tables. Genes are given as human symbols even where the study used another organism, and not in the table's order.

Column: CTM2-11-e321-s002.xlsx-celltype_specific_genes-Table_S1_specific_genes_for_different_cell_types
Caption: Supporting Information  Click here for additional data file
Genes (212): CLEC10A HLA-DRA LAPTM5 RIN2 SERPINA1 STXBP2 FTH1 RNASE2 CD68 SH3BGRL3 RBM47 CSF1R CST3 POU2F2 GSTP1 IL1B TGFBI RAB31 HSP90AA1 SYK LYZ LAIR1 STAB1 CTSZ BLVRB IFNGR2 ZEB2 S100A8 AIF1 SPI1 PECAM1 PID1 F13A1 ADGRE2 HCST FCGRT REL MSR1 CFD LRP1 VSIG4 ADA2 MEF2C SRGN FPR3 RNF130 DUSP6 PSAP CDA FOS ENTPD1 LILRB4 MARCO CD74 CYBB EVI2B ALOX5AP GAPT LCP1 LGALS9 PKM SLC11A1 PLAC8 ITGB2 GPX1 LAT2 HLA-DRB1 CSTB MT-CO2 MARCKS GLIPR1 ID2 NCF1 MNDA LAP3 TMSB10 AP1S2 TIMP1 MCEMP1 PILRA ZNF385A ARPC1B CD93 CYP1B1 LILRB2 FN1 BRI3 SLC16A3 HHEX FCGR1A C3AR1 CTSH IFI6 IGSF6 S100A11 ACTB SLC43A2 TNFSF13B GPX4 CLEC7A GMFG YBX1 EREG HLA-DMA CFP CD300E CSTA S100A9 SNX3 ARHGAP18 CXCL2 FCGR2A CTSS KYNU FCN1 LY86 FCGR3A FGL2 ASGR1 DUSP1 PLAUR CCR1 FUOM CLEC12A CCR2 C5AR1 TNFRSF1B FGR S100A4 SDF2L1 LPAR6 SPP1 MS4A7 FPR1 NAMPT COTL1 LILRA5 RETN THBD CEBPB RBP7 LIMS1 PLEK PLIN2 CCL2 FBP1 CTSB CD14 CPVL CCL3L3 FTL LGALS1 RNASE6 ADAP2 NFKBIA LST1 VCAN TREM1 CD33 GLRX CD86 NPC2 CXCL8 GLIPR2 SAT1 QPCT GRN LTA4H CTSD HSP90B1 TIMP2 EMP3 HCK IER3 HLA-DRB5 NCF2 CD36 CSF3R GAS7 OLR1 LIPA ZFP36L1 MS4A6A CD163 CKLF C1orf162 VAMP5 ENG CHCHD10 PHACTR1 TYROBP PDK4 MPEG1 CALR S100A12 HMOX1 MT-CO1 FCER1G CXCL3 CALHM6 MAP3K8 BCL2A1 MAFB KCTD12 THBS1 RPS27L CEBPD IFI30 LY96 HLA-DMB GLUL TYMP

Column: CTM2-11-e321-s002.xlsx-celltype_specific_genes-Unnamed_1
Caption: Supporting Information  Click here for additional data file
Genes (505): CLTB CRIP1 NENF LUM OBSL1 SMOX BIRC3 IGFBP2 CD63 SNCG CCN2 ALDH1A3 SLC39A8 ATF4 CYSTM1 AHNAK DAB2 ARPC1A GAPDH CARHSP1 TPM2 HMGA1 MAP1B FXYD1 MT1A VCAM1 FGFR1 TSPAN4 FILIP1L MEDAG FGF1 MPZL1 PLK2 PLAT CXADR SERPING1 AOPEP RAB32 RBP4 LOXL1 CAPN2 NHSL1 HSPB1 KLF6 TSPAN3 DUSP11 TGM1 DCN TMEM151A AFDN H1-0 MT-ND1 PTGER3 TPD52L1 NDN MYRF CFL2 CAV1 MYH10 FBXO2 AMOTL2 PLS3 RBPMS MAL2 C3 TCEAL9 CDON DAPK3 CST6 EFEMP2 COL8A1 KLF4 PRDX5 ITSN1 MYL9 GADD45A PPA1 SLC25A4 IFI27 NDFIP2 EFEMP1 TMEM14C PLOD2 BCHE NPDC1 CDC42EP1 CLDN1 CITED2 AFAP1 RHOC VGLL3 COL6A2 AOX1 EIF4A2 ADIRF BEX3 RAB13 PRDX1 CAVIN1 PTGDS DKK1 HSPD1 PRG4 KTN1 CHPF BNIP3 GFPT2 AQP1 LY6E HSP90AB1 MAP1LC3A SORBS2 ITGB8 C1R FAM114A1 OGN CTTN HSPA1A DES CCN1 PLA2G2A IL18 RASSF8 GPC1 TUBB UAP1 SGO2 PDLIM3 IGFBP4 CSRP1 CAV2 CAVIN3 BAMBI DSP COL6A1 BCAM PAPPA KCNK1 TXN KRT18 EIF5A DHCR24 ATF3 LGALS3 YWHAQ CDC42EP2 CALB2 NNMT CXCL1 NUPR1 HSPE1 CLDN15 PPP1R14B PMP22 DSTN PDZK1IP1 SELENOP TUBB6 LMNA CALD1 ABI3BP GSTM3 ACTG1 CHI3L1 CPE KDELR3 VIM EFNA5 COL1A1 PDPN PPIC AAMDC ACTN1 HSPA8 MGST1 KRT5 COL3A1 KLK11 ODC1 SQSTM1 MET LRRC59 TAGLN2 RETREG1 IFT22 GCSH CD81 ANXA4 GALNT9 TPPP3 IFITM3 KLF5 FAM110B KRT19 ANXA3 TAX1BP3 ARHGAP29 MAP2K3 HAS1 GNG11 TNFRSF21 RARRES1 PDLIM5 CPB1 MT1E ANTXR1 JUN NECTIN2 IGFBP6 RCN1 TOB1 GPRC5A SERPINB2 TPBG COL1A2 SLC40A1 FLNC SLPI UGP2 ARID5B S100A13 GPRC5B LMO7 CRIM1 S100A16 WT1 HEG1 RAMP2 FHL1 LAYN SGMS2 CLU FMOD DYNLL1 BDKRB1 PARD6B EBNA1BP2 HAND2 TJP1 SPATS2L TMEM37 TMBIM1 DNAJB9 KRT8 KRT7 ADI1 UCHL1 SERTM1 PBX1 COBLL1 MYO1C SELENOM PSMB5 HSPH1 FHL2 CD151 ADGRD1 SOD2 TAGLN SEZ6L2 PRSS23 S100A6 TRIP6 CD59 PERP AHNAK2 TNNT1 PARVA CYBRD1 C2 NBL1 MYC RNF24 FAS EMP1 GSDME TMEM98 ARF4 LAMA4 SLC38A2 NR2F1 PDLIM2 ID4 CFI C1S FSTL3 TPM1 PROCR LXN YAP1 EVA1C DMKN NHERF1 EZR PLAAT3 ID3 DNAJA1 TJP2 RAMP1 SPRY1 MGP IQCK PCOLCE2 TMEM14A TGFB1I1 LSR LGALS3BP CLIC3 TFPI2 TNXB TNFRSF12A C1QTNF1 SPTAN1 SMPD3 AXL CLIC4 YWHAH MSLN TPT1 ANXA8 DSC2 HTRA1 EPHX1 RPLP0 PTGIS RBMS1 SELENBP1 MALL MT1X SLIT3 FOSL1 VTN KLF10 ENO1 HSD3B7 RDH10 CTNNAL1 ANGPTL2 OLA1 MT1M ANXA2 REXO2 IL6 DPP4 LIMA1 KLK10 RRAS2 TFG AEBP1 PLLP NCKAP1 CD55 HYI RARRES2 BCAR1 DAAM1 CKAP4 S100A10 ERRFI1 MELTF HSPA1B MT1G SOX4 FERMT2 GUK1 GNG12 PRDX2 TUBA1C CYB5A IL6ST NFIA UGDH FSTL1 FAM3C TM4SF1 CRYAB RHOD MLF1 UPK3B RHOB TUBB2A HSPA2 CD9 BICC1 BICDL1 SEMA3C CNN3 GAS1 UBB KLF2 AK1 MMP14 PHLDA2 RTL8C NAXE ACTA2 EMP2 SEMA3B ID1 MAF DPYSL3 NQO1 CFH C1QL1 RPRM AADAC RAB9A SLC3A2 TCEAL4 TMEM176B GLS SULF1 PHGDH PAWR OPTN SERPINH1 PTPRF MGARP RAN SBSPON SPEG TXNRD1 SUN1 TRIM47 CCL21 PPP1R15A ATP1B1 ALDH1A2 ATP2B4 SELENOS PDLIM4 TPM4 C19orf33 RTN4 RGS16 MAFF PTMS NFIB DSG2 SPTBN1 MT2A GOLIM4 CRIP2 GIPC1 UPK1B ITLN1 MEIS2 MORF4L2 ATP2B1 ALDH3A2 MUC16 TUSC3 COL18A1 ANXA1 DST SDC4 PFN2 TNFRSF11B EPHB6 NFIC TMEM176A PDLIM1 MYADM MST1 ARL4D CRB2 SLC16A1 TIMP3 IMPDH2 YBX3 TNFRSF1A ACTN4 SH2D4A CCDC80 PGRMC1 CFB SQLE IL1R1 ITGA3 CAVIN2 FLRT2 PKIG CD200 EHD1 ANXA8L1 ASPHD1 TSC22D1 S100A2 GJA1 PLP2 BSG MRGPRF RBP1 AP1M2 TCEAL2 EHD2 CCNYL1 HCFC1R1 BTG3 SPARC RND3 GATA6 TUBB4B MANBAL MGLL

Column: CTM2-11-e321-s002.xlsx-celltype_specific_genes-Unnamed_3
Caption: Supporting Information  Click here for additional data file
Genes (70): NCOR2 LCK CD3G CD2 PRF1 CD3D ARHGDIB SYNE2 GIMAP4 S1PR4 GZMK GZMM CD99 DUSP2 CCL5 PRDM1 SOCS1 SIT1 LAT ETS1 MAL GPR171 ARHGAP15 GZMA ITGB1 FKBP11 HPGD STK17A CORO1A PDCD1 ACAP1 LBH CD247 C1orf56 CREM PTGER2 HOPX CISH GIMAP7 PYHIN1 IL32 TNFAIP3 CD5 CD3E HMGB2 CD7 PLAAT4 CD27 TNFRSF4 CD6 RORA TUBA4A IL7R KLRB1 IL2RG H1-4 SPOCK2 PPDPF LYAR DNAJB11 BCL11B RGS11 CDC34 NCR3 PIM2 ITM2A PIM1 GATA3 CST7 OCIAD2

Column: CTM2-11-e321-s002.xlsx-celltype_specific_genes-Unnamed_8
Caption: Supporting Information  Click here for additional data file
Genes (143): PRR11 FAM111B RAD51AP1 AURKA RRM2 ORC6 SMC2 CD8B2 CLSPN DNAJC9 MZT2B CDKN3 DLGAP5 ASPM ATAD5 TCF19 CD320 SAC3D1 KIF11 CENPM SLC25A52 HMGB3 MKI67 UBE2C CENPE NUSAP1 LIG1 CKAP2 KIF20B FCER2 AURKB PBK EIF5A2 UHRF1 ATAD2 USP1 RRM1 GINS2 TMPO CKAP2L TOP2A CENPN CENPU C21orf58 CCDC34 HMMR HELLS DHFR CENPK ACAT2 FEN1 MCM6 H2AC20 SLBP ITGB3BP CENPF CDC20 RANBP1 TACC3 CDKN2A LSM4 PCNA KIF2C PRIM1 NDC80 DEK ZWINT KIF23 GTSE1 CENPH DYNC2I2 TESC TYMS EZH2 KNL1 E2F1 MCM7 SPC25 ANP32B KIF15 TROAP FCGR1A CDCA4 CCNB1 CDC25B CDK1 RNASEH2A PRC1 MXD3 ESCO2 MCM2 CCNA2 ANP32E ARHGAP11B PTTG1 MCM4 TK1 ASF1B TUBB1 PFN1 BRCA1 FOXM1 NUF2 CDT1 CDKN2C SPC24 RPL39L CDCA7 KPNA2 GMNN APOBEC3H FDPS CDCA5 GGH RACGAP1 BIRC5 TPX2 CHAF1A MAD2L1 CDCA8 DNMT1 ARHGAP11A MND1 CEP55 DDX39A PHF19 TMEM106C NCAPG CCNB2 SLC43A2 WDR76 ACOT7 KIFC1 PKMYT1 DTYMK CENPA CENPW FBXO5 MT-CO3 UBE2T SPDL1 MCM3 CKS1B

Column: CTM2-11-e321-s002.xlsx-celltype_specific_genes-Unnamed_11
Caption: Supporting Information  Click here for additional data file
Genes (38): MS4A1 HLA-DOB RGS2 CCR7 NIBAN3 CD24 ISG20 ZNF331 BCL11A HLA-DRA CLEC2D LTB CXCR4 IKZF3 RPS21 CD19 TBC1D10C HLA-DQB1 ADAM28 MZB1 ZFP36L2 BANK1 CPNE5 CD83 HERPUD1 CD79A IRF8 CD22 SELL JCHAIN DERL3 RALGPS2 CD69 CD52 PMAIP1 CD79B SPIB TNFRSF13C

Column: CTM2-11-e321-s002.xlsx-celltype_specific_genes-Unnamed_13
Caption: Supporting Information  Click here for additional data file
Genes (70): H2AZ2 FLNB RAC2 DUSP5 CCDC50 FCER1A MYBL2 TXN H4C3 VIPR2 TBC1D4 IGFBP3 NOTCH4 ITM2C P2RY14 C12orf75 TCF4 H1-2 EPHA2 PTPRS UGCG CXXC5 PROC H1-10 SEC11C PLXNA4 RHOF IRF4 TSPAN13 SMIM5 JAML CDK2AP2 CTSC SLAMF7 SNX32 TMIGD2 SLC25A5 PLEK NRP1 B4GALT1 PPP1R14A GPR183 SCARB2 SPINT2 PRXL2A DDIT4 FAM43A IL3RA MZT2A GZMB H1-3 MAP1A SCN9A ADAM19 PIM3 IRF7 DPYSL2 AQP3 CDKN2D ARL4C ADA NUCB2 LHFPL2 PMEPA1 UCP2 TNNI2 PLD4 HIVEP1 TRAF4 GAS6

Column: CTM2-11-e321-s009.xlsx-KEGG_st_hc_Fibroblasts-Input_Gene_list
Caption: Supporting Information  Click here for additional data file
Genes (581): RPS15A CTHRC1 IGF1 NDRG1 CDKN1C CYBRD1 UBA52 C3 MS4A7 ABCA8 ELN LGALS3BP ZEB2 TMT1A CRIM1 GJA1 SPON2 GPR183 EFEMP1 TINAGL1 NKG7 IL6ST FCER1G MAFB ALDH1A1 FYB1 IGFBP2 CSF1R ARHGAP29 CORO1A IGFBP7 PDK4 IFITM3 ITGB1 C1R ADGRL4 CXCR4 CXCL16 HYAL2 ARRB2 PLEKHO1 HP CPXM1 NNMT HCFC1R1 ANGPTL1 CCDC80 IER3 PDGFRL PTGDS CCL3 MGST2 RUNX1T1 COL12A1 PCOLCE COL8A1 OAZ1 TSHZ2 NBL1 GPR65 CD2 ARPC3 CYRIB EGFL7 LMNA GLIPR1 MYO1F CLEC7A CCL14 LUM ITGB2 GAS1 HSPB6 SMAP2 PTPRS SARAF PLA2G2A CLU MS4A6A COL5A2 OLR1 ID4 AIF1 CXCL8 LYN CLEC11A PROS1 NPDC1 PPP2R5C PRR13 PDGFRB BCAM AXL PDLIM3 MAGED2 SAMHD1 CYBA NOTCH3 PLS3 TFPI2 CCL3L3 FAM107B SELENOM CD248 CD86 SERPING1 ARPC2 FCN1 LSP1 ALDH1A3 CFI CTSS A2M NID1 LAPTM4A FNBP1 ATP5F1E BOC CYB5R3 COL6A2 NCF1 ID1 APP MGST1 SH3BGRL3 JUN CCN5 SPI1 PYCARD ITM2B MPEG1 CD81 COL5A1 ABI3BP BTG1 CXCL14 JAM2 SLC11A1 CILP LTBP4 ARID5B KLRB1 HMGA1 DUSP1 MAT2A C1S GPRC5A TIMP1 CFH TMEM59 ID2 HTRA1 PLAC9 S100A13 SPON1 APOLD1 TFPI PTPRE FOSB IL33 CD69 CLDN11 RABAC1 MGP MGST3 DUSP2 RPL28 SERPINA1 IFI27 VEGFA RAC2 HSPA1A TPM1 ESAM PTPN6 CD68 TNXB CLIC4 OGN CD34 ADAMTS1 FGFR1 LTBP1 CADM3 HLA-DQA2 PRCP FBLN2 OAF BICC1 CD163 SERPINE2 SERPINH1 SDC2 NR2F1 POSTN MFGE8 GZMA CTSL MYL9 VWF CTSC CALD1 TCEAL9 LAMA4 SOX4 EPHX1 DCN GSN GFPT2 ADAMTS9 CLEC14A EPAS1 RCN3 GRB2 IL10 IFITM1 SORBS2 PTMS NUPR1 CAVIN1 MAP1B LOX ITM2A PLVAP PLAT PRKCB GZMK HLA-DRB5 UCP2 TYMP MYC TSC22D1 EMP3 NUCB2 LAMB2 FKBP10 NPC2 THBS2 CD37 CAV1 FBN1 AP1S2 TAGLN CD151 EVI2A HLA-DPB1 ARHGDIB STEAP4 FXYD1 HCLS1 PRDM1 ATP6V1F IFITM2 FOSL2 C11orf96 SGCE EID1 PPP1R14A CRYAB MMP23B TPPP3 TPM3 CAV2 ISLR MDK ADH1B CCN2 THBS1 C1orf162 MFAP4 RNF130 COL1A2 RPS27 LTBP3 HLA-DQA1 HAS1 MT1X EFHD2 NFIB ATP1B3 COL15A1 FCGR3A EMB NCOR2 SRGN RASD1 TCEAL4 HCST SNCG ERRFI1 SMOC2 DSTN TIMP3 RARRES2 UAP1 TPM2 EGR1 CYTIP CTSK SPARCL1 LRP1 KDELR2 GNG11 RBM47 CFD SPARC ATP6V0B RNASE1 SFRP1 LTB DPYSL3 ACTN1 GPNMB LIMD2 SOD3 RAMP1 CDC42SE2 CD74 GPX3 PLPP1 CD3D CSF2RA HES1 MYLK RAMP2 RGS5 ICAM1 KDM6B RGS10 TCF4 CCL4 CD59 FABP4 COTL1 PTGIS COL6A3 SPRY1 LCP1 COL6A1 S100A9 RPS29 CCL5 CD53 TIMP2 BEX3 ABRACL CFP CSTA NR4A3 CHRDL1 TSPAN4 FPR1 PABPC1 RAP2B IFI30 MEDAG RARRES1 CFL1 SEC62 OLFML3 MORF4L2 APOD C5AR1 RPL36A PGAP1 CD63 MSR1 MFAP5 TM4SF1 NR2F2 MT1E AQP1 CTSZ NFIA PDGFRA APOE STK4 MT2A MT1A MACROH2A1 MT1M DIPK2B PPIC SLIT3 RPS16 RNASET2 PPIB LHFPL6 MMP2 ARL4C HLA-DRA ACKR1 HSP90B1 CTTN PRSS23 IL6 TGFB1 SAMSN1 TSPAN7 SFRP4 TUBB PTPRC RGS16 S100A8 DAZAP2 FPR3 WSB1 HSPA1B ADIRF SPP1 RPS10 TMSB4X PMP22 COL1A1 TNC LXN PFN1 ID3 JAML SNAI2 DST CPE LAPTM5 GAS6 MTUS1 TGFBR2 CNN3 CD84 DDR2 MMP14 RAMP3 GADD45B ACTA2 CYBB SPTBN1 ACTR2 LYZ CKLF SOCS3 COX7A1 EMP1 PLTP ALOX5AP RBMS3 LIFR NEXN CXCL12 IGFBP6 FTL LAMC1 EHD2 DOK2 VMP1 EVI2B CD14 IL32 PRELP CLDN5 ADAP2 GPSM3 STXBP2 CST7 PECAM1 HLA-DRB1 EMP2 SELENOP PLEK SRPX COL14A1 FMNL1 PRDX4 GPX1 JUNB HES4 NCKAP1L PAM COL4A1 IGFBP3 FHL1 CTSD EMILIN1 CALU C7 PLPP3 CRIP2 THY1 ANGPTL4 CD52 SEMA3C EBF1 FTH1 PBX1 EMCN AEBP1 IL7R CCN1 ADAMTS4 DPT LST1 STK17B HLA-DQB1 FBLN1 GEM CAVIN2 CD48 EFEMP2 PTN LPP LDB2 HLA-DPA1 TYROBP NR4A2 LMCD1 PI16 SLPI SFRP2 FGF7 PDLIM1 IGSF6 NRP1 SERPINF1 MXRA5 ARF6 PRRX1 COXFA4L2 HLA-DMA SYNPO2 MNDA NR4A1 RNASE6 CAVIN3 COL3A1 CRABP2 IGFBP5 RBP7 RHOG MATN2 SELENOW MXRA8 CLEC10A STOM PODN CALHM6 VAMP8 VSIG4 COL18A1 YBX3 HSPB1 C1QA AKAP12 CRISPLD2 C1QB IGF2 IL2RG LIMA1 GPX4 RRBP1 FCGR2A CD3G HSPG2 FSTL1 ARPC1B IL1B TMEM88 INMT TNFAIP6 RCN1 S100A4 IGFBP4 HLA-DMB EIF4A3 VCAM1 ASPN GMFG ARHGAP30 FBLN5 COL4A2 MRC2 CD3E CTSB BGN

Column: CTM2-11-e321-s009.xlsx-KEGG_lt_hc_Fibroblasts-Input_Gene_list
Caption: Supporting Information  Click here for additional data file
Genes (516): SLIT3 HLA-DRA GZMA S100A10 HP ANGPTL1 CLDN5 LIMD2 CALD1 MGST2 CLEC10A KLRB1 EFEMP1 CCL3L3 CD52 SERPINH1 ITM2A FTH1 TYMP TXN CCN2 VMO1 IL10 LAPTM4A PLAC9 VWF PODN GRB2 RARRES2 CCL14 CXCL8 OAZ1 CYBB CST7 ARL4C EMP3 TSC22D3 SEC62 PLPP3 TFPI2 MFAP5 CRYAB LDB2 COL1A2 CD63 CAVIN3 EGR1 FGR ABI3BP GNG11 GAS1 BGN STOM CRIP1 PRRX1 TIMP3 ITGB2 GMFG COTL1 ADD3 RAC2 CD37 PLEK TCEAL4 GLIPR2 NPDC1 ADGRE5 TPM2 AEBP1 CD7 FPR3 OGN CXCL12 HCLS1 COL15A1 FCER1G TFPI ARRB2 SRPX SNCG ISLR BCAM PTPRS CTSK LAPTM5 TSHZ2 CD68 PDGFRA SPTBN1 STEAP4 SRGN EMCN TSPAN7 ACKR1 SMAP2 RPS10 ADH1B HLA-DPB1 CD320 IL6 C5AR1 PPP1R14A HLA-DRB5 NUCB2 CLEC7A HLA-DMB STXBP2 NR4A1 GNG5 TMSB4X POSTN SOX4 LIFR ATP5F1E SVEP1 MTUS1 DCN NPC2 ID1 ABCA8 HLA-DRB1 PABPC1 SPI1 C1R LIMA1 MT2A HES4 TSPAN4 LYZ MACROH2A1 LRRFIP1 SLC16A3 HLA-DQA1 MYL9 CXCR4 CAV1 HAS1 SELENOW PAM WSB1 HSPB6 FGF7 SERPING1 EVI2A CTSB PROCR IGSF6 ADAMTS4 EPHX1 PECAM1 COL3A1 MYLK CD34 ZFP36 SPP1 CCL3 IFI16 HCST RHOG CIB1 SARAF LAMC1 CD74 SPARCL1 IL33 GPR183 TSC22D1 RASD1 VAMP8 FXYD1 DUSP1 SELENOM ADIRF PLEKHO1 CSTB GAS6 TAGLN BEX3 KYNU TMT1A CD3D CD83 RGS16 NR2F2 SERPINA1 EID1 NKG7 TIMP2 ARHGAP29 ACTA2 LAMB2 CLU C3 STK4 PLVAP CTHRC1 COX8A IGF2 CD81 LMCD1 NUCKS1 PDGFRL CYBA DBI ADAMTS1 ITM2B CCR1 SFRP2 TUBB ARPC1B S100A8 PLS3 CTSS EPS8 B2M MXRA8 FBN1 S100A13 LILRB4 CFL1 CXCL9 MGP ADGRL4 RBP7 PLPP1 CD59 PMP22 HSPG2 GSTO1 ZNF385A MFAP4 S100A9 TNFSF13B MAP1B IFITM1 JAM2 RUNX1T1 A2M PGAP1 APOD GSN SH3BGRL3 NCOR2 ITLN1 ARPC2 PTPN6 SFRP4 LGALS2 PI16 MS4A6A HSP90B1 RAMP2 CD2 C1orf162 GNLY ATP6V0B TYROBP MMP14 FCN1 FBLN2 ARPC3 CYRIB IGFBP4 ID4 C1S S100A4 IFITM2 COL12A1 CPXM1 EVI2B HLA-DPA1 NCF1 ADAMTS9 CFH SORBS2 PDGFRB IL2RG PDLIM1 RCN1 IGF1 S100A6 CILP IFI27 PRCP EMILIN1 CRISPLD2 PFN1 TMSB10 CCN1 NRP1 ALDH1A1 CDKN1C ANGPTL4 CYBRD1 OLFML3 ARF6 CPE ARHGDIB GPX1 FTL MOB1A C11orf96 SOD3 PLAAT4 MYO1F TCEAL9 THBS2 TMEM88 AIF1 AQP1 CLDN11 PCOLCE SOCS3 PBX1 BRI3 COL6A1 FOSB COL1A1 IL32 MDK ALOX5AP FOS JUNB CTSC FCGR3A HTRA1 PTPRE HLA-DQB1 FHL1 UCP2 SFRP1 PRR13 ZEB2 EGFL7 SLPI IGFBP5 RGCC SYNPO2 CD44 COL4A2 ITGB1 DPT EZR ID3 CAVIN2 CD248 C1QB CXCL14 C7 COL6A2 NFIA SPON1 GASK1B CCN5 MXRA5 LPP IFI30 LTBP4 ACP5 RCN3 EHD2 MATN2 SELENOP THY1 MT1X COL5A2 LTBP3 MORF4L2 PLAT COXFA4L2 TPM3 RBM47 EFEMP2 MT1M IL6ST HMGA1 JUN MMP2 COL5A1 IL1B SNX10 DSTN TGFBR2 NR4A3 STK17B ATP6V1F PDK4 EPAS1 CAVIN1 RAMP3 PPIB TIMP1 ELN NINJ1 GEM CCL5 CLEC11A HYAL2 DIPK2B RBMS3 TAGLN2 HCFC1R1 GPNMB LGALS3BP RGS10 AP1S2 ESAM TGFB1 AKAP12 CNN3 CEBPD RGS1 MRC2 INMT SPARC CXCL16 RARRES1 SPRY1 COX7A1 LAMA4 MT1E MMP23B IGFBP6 PLA2G2A SMOC2 LYN OLR1 CD53 MAFB BOC CSK SAMSN1 CD14 HES1 RHOA GPSM3 APOC1 TNXB NICOL1 PPP2R5C SGCE SPON2 THBS1 PRELP IFITM3 LRP1 MAGED2 CORO1A LCP1 CLEC14A S100A11 PTPRC CCDC80 IL7R COL18A1 CD3E CYTIP RRBP1 FBLN1 LHFPL6 FYB1 CMTM6 SLC40A1 FBP1 IGFBP7 TPM1 COL6A3 PTGDS APP MT1A CDC42SE2 CHRDL1 EBF1 VMP1 FSTL1 GZMB ASPN PPIC LEPROTL1 LST1 CD84 TTC3 DOK2 CRIM1 MFGE8 C1QA NNMT ZFP36L1 CFI GPX3 TINAGL1 CTSZ COL14A1 TCF4 NFIB PTN HLA-DMA COL4A1 LUM FBLN5 LSP1 TM4SF1 CCL4 FILIP1L GPX4 LTB VSIG4 MSR1 FABP4 SERPINF1 NR2F1 GFPT2 BICC1 NUPR1 MYC COXFA4L3
